Gene lists read by software from the paper's tables and supplementary files (Rummagene). Names were converted to human gene symbols, whatever the organism studied; row order is not kept.

Genes (16): ALK PTEN DNMT3A POLD1 EGFR CDKN2A TP53 PMS2 MSH6 POLE PBRM1 MLH1 STK11 B2M KRAS MSH2
Column: Table_4.xlsx-免疫正负向基因列表-Unnamed_1
Caption: tumors. For this patient, detection of immune-related genes was included in NGS (shown in **Supplemental Table 4**)  Immune-related genes included in NGS  Click here for additional data file

Genes (451): AKT3 BCL6 RAD51B SF3B1 GAGE1 MYD88 INPP4B CD69 SETD2 PHOX2B BTG2 LYN CHEK2 IGF1R SPEN CCNE1 H3-3A EP300 KLHL6 TLR4 NSD2 FBXW7 EPHB4 CDKN2C MAPK8IP1 IGF2 IL7R U2AF1 PHF6 HGF TBX3 CASP8 RBM10 PIM1 RPL22 CUL4A CD79A ARID1A AURKB TNFRSF14 ERCC2 MET NTRK1 MSH3 DDR2 JUN GATA6 CD38 REL SDHB AMER1 JAK3 CALR KMT2C FANCM NPM1 MST1R CDKN1A NSD3 CD79B NCOR1 SRC NT5C2 CDK4 MAGEA3 MAGEC2 BAGE CTLA4 BRCA1 FGF6 EGR3 PPM1D GALNT12 PARP2 CCND1 SNCAIP AURKA MAPK11 POLE ERBB2 FGFR2 POLQ ID3 RPA3 PRDM1 BMPR1A MAP3K1 PTK6 KMT2A SMAD2 SDHA CDK12 CUL3 ERCC3 ETV1 TNFSF14 NKX2-1 MEN1 AXL LIMK1 PIK3C2G CXCR4 GNAS SYK FGF3 SMO RAD51 EPHA3 CDK8 RARA CD48 STAT3 PIK3CB JAK1 FANCL ESR1 TP53 SMC1A PPARG BTLA CDKN2B BRAF RAD21 FGFR3 RPL5 MERTK BLM RAF1 PRKN PCNA MAP2K2 TET2 CCND2 TEK MTOR CDH1 ACVR2A VHL FUBP1 TNFRSF4 VTCN1 FAS MAP3K13 SOX9 PMS1 SMC3 SOX17 TET1 ZNF703 ARFRP1 CTCF HDAC3 NFKBIA MGMT EPPK1 MAGEA1 NT5E ARHGAP35 FGF23 GATA3 GATA4 VEGFA PTPRT CD28 PIK3CG HDAC6 ATR P2RY8 MAP2K4 CSF3R ERG CDK6 TSHZ3 IRF2 FOXL2 CD244 ARHGEF12 TNFAIP3 CHEK1 PIK3CD NOTCH1 TNFSF18 TNFSF11 TENT5C ACVR1B NBN AKT1 ERCC5 CCND3 AJUBA PIK3R2 CBFB SOX2 MLH1 CD22 FGF14 NF2 PDCD1LG2 BCL2L2 EZH2 TSC1 EPHB6 GNA13 DIS3 ALOX12B WT1 ASXL1 NSD1 GATA1 PRX CDKN2A MDM4 NTRK2 EOMES SDHD ATM RAD51D CD80 EED DDR1 DNMT3A DICER1 EPHA1 TNFSF4 JAK2 NEK11 KDM6A SPOP PTPRD HNF1A SLAMF7 TSHZ2 RAD50 EPHB1 BRCA2 XRCC2 MYCL CD86 NOTCH2 STAG2 BCORL1 SMARCA4 FLCN IDH2 ROS1 CTAG2 ABL1 SIN3A BARD1 MCL1 MAGEA12 AR SH2D1A KITLG PARP1 SMAD4 KEL IKZF1 RPA2 ERBB4 MSH6 TSHR IRF4 B2M FANCC NTRK3 CDKN1B PRKCI BRD4 PPP2R2A APC NCOA4 TYRO3 KDM5C FGFR1 PRKAR1A PPP2R1A GSK3B FGF12 FRK CD274 PBRM1 CD160 FH PRF1 DAXX RPA1 PTPRO KRAS FGF10 QKI MYCN EPCAM EIF4A2 VEZF1 FANCG CRKL NOTCH4 PTEN FOXP1 PDK1 BTG1 SIK1 NAV3 H2BC5 RNF43 RUNX1 MSH2 SETBP1 XPO1 MTAP MAPK1 FLT3 SUFU SDHC ARID2 PTPN11 CD70 IRS2 CIC BCL2L1 FOXA1 H1-2 RB1 PALB2 RET PMS2 AXIN1 PAX5 GABRA6 TNFRSF18 GATA2 HRAS CEBPA FGFR4 KDM5A HAVCR2 BCL2 DOT1L ZNF217 MECOM TAF1 RAD54L MEF2B LRRK2 MYC SGK1 PDGFRB AKT2 SPATA2 KMT2D BCOR TOP1 NRG1 CDC73 TGFBR2 GNA11 TNF STK11 PIGF ALK TIPARP GRM3 TAS2R38 AXIN2 PTPRK IDH1 NFE2L3 NOTCH3 CSF1R PDGFRA IKBKE MUTYH ELF3 HDAC1 CD276 RECQL CBL POLD1 PIK3R1 PIK3C2B FGF4 MITF ERBB3 LEF1 MKNK1 SOCS1 BTK KMT2B GREM1 EGFR LAG3 LIFR MLH3 CREBBP USP9X RPTOR MPL MAP2K1 FGF19 EPHA2 PARP3 MRE11 NRAS VEGFB SMARCB1 TGFB1 H3-5 RAC1 ERRFI1 TBL1XR1 INSR FOXA2 KIT CYP17A1 ARID5B RICTOR RECQL4 RAD52 ITK BAP1 MED12 CTNNB1 PTCH1 ICOS BRIP1 GNAQ MDM2 MAGEA4 MAF TSC2 HDAC2 RAD51C LCK PIK3CA FOXO3 CTNNA1 ERCC4 LTK ICOSLG NF1 ATRX PDCD1 NFE2L2 PCBP1 CARD11 KEAP1 HSD3B1 B4GALT3 FANCA ARAF
Column: Table_1.xlsx-Sheet1-457gene_list
Caption: reference information related to tumor immunotherapy. Exons of 457 cancer-related genes were detected ( **Supplemental Table 1**)  457 cancer-related genes  Click here for additional data file

Paper: PMC8922364
